Paper: PMC4859451
Gene lists read by software from the paper's tables and supplementary files (Rummagene). Names were converted to human gene symbols, whatever the organism studied; row order is not kept.

Column: jen-suppl.2-2015-093.nxml--NUCLEAR_HORMONE_RECEPTOR
Genes (58): UBE2I, TESMIN, EP300, PPARGC1A, NRIP2, TAF4, HADHA, HDAC1, CREBBP, HDAC4, NCOA6, TAF11, NCOA7, RAN, EID1, NCOA5, SMARCD1, TADA2A, FAF1, NR2C2AP, NCOA4, TBP, MED1, SMARCA2, PNRC1, NRIP1, PPARGC1B, ELL, KAT5, SCAND1, SRA1, EDF1, FHL2, NCOA3, NCOR2, PRMT1, HDAC3, PRMT2, PNRC2, DDX5, TGS1, NCOR1, PTMS, UBE3A, NCOA2, TLE1, KAT2B, RNF14, GRIP1, SMARCA1, NCOA1, TRIM24, CCND1, TRRAP, ZFPM2, TGFB1I1, JDP2, SQSTM1

Column: jen-suppl.2-2015-093.nxml--CO-ACTIVATORS
Genes (14): CRX, MED1, EP300, NCOR1, CREBBP, NCOA5, NCOA1, CASP8AP2, CITED2, NCOA3, CARM1, FOXO1, BCL11B, SIX3

Column: jen-suppl.2-2015-093.nxml--CO-SUPPRESORS
Genes (12): NCOA5, BCL11A, PROX1, BAG1, SIN3A, NCOR2, C1D, HR, DAXX, NCOR1, HDAC3, WWTR1
